Gene lists read by software from the paper's tables and supplementary files (Rummagene). Names were converted to human gene symbols, whatever the organism studied; row order is not kept.

Genes (23): B3GAT1, BTLA, BTNL9, CCR7, CD226, CD27, CD274, CD28, CD4, CD44, CD69, CTLA4, ENTPD1, FAS, FOXP3, IL7R, ITGAE, LAG3, NCAM1, NT5E, PTPRC, TIGIT, TNFRSF14
Column: CTI2-14-e70059-s001.docx-1-Antigen

Paper: PMC12620249
